Paper: PMC7891025
Gene lists read by software from the paper's tables and supplementary files (Rummagene). Names were converted to human gene symbols, whatever the organism studied; row order is not kept.

Column: 12938_2021_Article_858.nxml--Antibody_name
Caption: donated their skin samples voluntarily. Prior approval of the local ethics committee was obtained (ChiCTR**1**)  Final panel of antibodiesCD117CD146CD24CD29CD45CD49fCD34(581)TLR7
Genes (7): CD24, ITGA6, ITGB1, KIT, MCAM, PTPRC, TLR7
